Gene lists read by software from the paper's tables and supplementary files (Rummagene). Names were converted to human gene symbols, whatever the organism studied; row order is not kept.

Genes (9): ADH1A, ADH1B, ALDH1L1, CCDC50, EPB41L4B, GPD1L, NAALAD2, ORMDL3, PCCA
Column: 41598_2017_Article_1517.nxml--Gene; 41598_2017_1517_MOESM1_ESM.xls-Supplementary_Table_S4-Supplementary_Table_S4_Hub_genes_assessed_by_Mouse_Genome_Informatics_MGI
Caption: In experiment 1 (The POUND LOST Trial)**3**  The results of five experiments for hub genes in the Yellow moduleFCaGPD1LCCDC50NAALAD2ALDH1L1ADH1BADH1APCCAORMDL3EPB41L4Bb

Genes (119): ACTN1, ACVR1, ADH1A, ADH1B, AFG2B, ALDH1L1, ALKBH1, AP2M1, ARIH1, ARL4A, ATP5MC2, AVPI1, B4GALT5, BCL2, BNIP3, C5, CABLES1, CCDC50, CCDC80, CCDC89, CCN1, CCT8, CD302, CDH11, CDH23, CDKN1A, CEBPZ, CERCAM, CFH, CHST3, CIDEA, CMTM8, COL15A1, COL16A1, COL3A1, COL6A1, CRIPT, CWC15, EPB41L4B, ERBB2, FANCE, FILIP1L, FOXJ3, GGNBP2, GLS, GNAI1, GPD1L, GPR146, HEATR5B, HSPD1, IMMP2L, IRAK2, JUN, LACTB2, LMNA, LONRF1, MAPRE1, MCM6, MOCS1, MPDZ, MSH6, MVP, NAALAD2, NDFIP2, NDRG4, NMNAT3, ORMDL3, OSBPL1A, PALLD, PCCA, PCM1, PDIA5, PDK2, PHF13, PIAS4, PLEKHO2, POLR3C, PPP1R14B, PRDX6, PRRX1, PRSS23, RAB31, RANGAP1, RBMS2, RBP1, RERE, RETREG1, RGS17, RPA3, RPAIN, RRAGD, RTN1, SENP2, SIRT5, SLC39A11, SLC41A1, STAT3, STK24, SULF1, SULT1A1, TBCA, TFPI, THYN1, TLN1, TMEM100, TMEM131L, TMEM160, TNFAIP8, TPM2, TRERF1, TRIM23, TSHZ2, UBE2W, UVRAG, WBP2, WDR20, YARS1, ZMPSTE24, ZNF615
Column: 41598_2017_1517_MOESM1_ESM.xls-Supplementary_Table_S2-Supplementary_Table_S2_Association_of_the_Yellow_module_genes_with_nine_metabolic_traits; 41598_2017_1517_MOESM1_ESM.xls-Supplementary_Table_S2-Unnamed_7; 41598_2017_1517_MOESM1_ESM.xls-Supplementary_Table_S2-Unnamed_14; 41598_2017_1517_MOESM1_ESM.xls-Supplementary_Table_S2-Unnamed_21; 41598_2017_1517_MOESM1_ESM.xls-Supplementary_Table_S2-Unnamed_28; and 7 more
Caption: type of gene chip, tissue and number of outliers were shown in Supplementary Table **S1**  Supplementary Dataset

Genes (112): ACTN1, ACVR1, ADH1A, ADH1B, AFG2B, ALDH1L1, ALKBH1, AP2M1, ARIH1, ARL4A, ATP5MC2, AVPI1, B4GALT5, BCL2, BNIP3, C5, CABLES1, CCDC50, CCDC80, CCDC89, CCN1, CCT8, CD302, CDH11, CDH23, CDKN1A, CEBPZ, CFH, CHST3, CIDEA, CMTM8, COL15A1, COL16A1, COL3A1, COL6A1, CRIPT, EPB41L4B, ERBB2, FANCE, FOXJ3, GLS, GNAI1, GPD1L, GPR146, HSPD1, IMMP2L, IRAK2, JUN, LACTB2, LMNA, LONRF1, MAPRE1, MCM6, MOCS1, MPDZ, MSH6, MVP, NAALAD2, NDFIP2, NDRG4, NMNAT3, ORMDL3, OSBPL1A, PALLD, PCCA, PCM1, PDIA5, PDK2, PHF13, PIAS4, POLR3C, PPP1R14B, PRDX6, PRRX1, PRSS23, RAB31, RANGAP1, RBMS2, RBP1, RERE, RGS17, RPA3, RPAIN, RRAGD, RTN1, SENP2, SIRT5, SLC39A11, SLC41A1, STAT3, STK24, SULF1, SULT1A1, TBCA, TFPI, THYN1, TLN1, TMEM100, TMEM131L, TMEM160, TNFAIP8, TPM2, TRERF1, TRIM23, TSHZ2, UBE2W, UVRAG, WBP2, WDR20, YARS1, ZMPSTE24, ZNF615
Column: 41598_2017_1517_MOESM1_ESM.xls-Supplementary_Table_S5-Supplementary_Table_S5_Results_of_meta-analysis_of_the_Yellow_module_genes_using_Fisher_s_methods; 41598_2017_1517_MOESM1_ESM.xls-Supplementary_Table_S6-Supplementary_Table_S6_Results_of_meta-analysis_of_the_Yellow_module_genes_using_effect_size_combined_methods
Caption: type of gene chip, tissue and number of outliers were shown in Supplementary Table **S1**  Supplementary Dataset

Paper: PMC5431993
